Paper: PMC4722239
Gene lists read by software from the paper's tables and supplementary files (Rummagene). Names were converted to human gene symbols, whatever the organism studied; row order is not kept.

Column: ijo2015135x1.docx-1-Gene_Symbol
Caption: Click here for additional data file
Genes (23): ADCY3, ADIPOQ, AKT1, CCL2, CNR1, CNR2, DAGLA, DAGLB, FAAH, GAPDH, IL6, INSR, IRS1, MAPK14, MAPK3, MAPK8, MYOD1, MYOG, NAPEPLD, PRKAA2, SLC2A1, SLC2A4, TNF
